Gene lists read by software from the paper's tables and supplementary files (Rummagene). Names were converted to human gene symbols, whatever the organism studied; row order is not kept.

Genes (6): FOSL2, JUN, JUND, KMT2B, SMAD3, SMARCC1
Column: 41586_2025_9869_MOESM1_ESM.pdf-3-FOSL2

Paper: PMC12823405
